Paper: PMC3882791
Source: Rummagene, which extracts columns of genes from supplementary tables. Genes are given as human symbols even where the study used another organism, and not in the table's order.

Column: supp_jcb.201305017_JCB_201305017_TableS5.xlsx-Gene_list_siRNA_screen-Unnamed_1
Caption: Supplemental Material
Genes (54): RAD51D, SMC1A, H1-10, RBPJL, PAPOLA, H2AC17, ORC4, HELZ, CHAF1B, H2AC6, POLM, H1-6, XPC, SMC1B, H4C2, KAT5, SSBP2, RPA2, RUVBL2, POLA1, ORC3, FXR1, XAB2, CDC45, NUFIP1, H4C1, RECQL5, RFC1, CENPA, POLE2, TOP3B, H1-8, POLN, NSD3, PARK7, H2BW1, SMC5, KAT8, INCENP, MCM3, POLE, POLG, SSBP1, POLD2, H4C16, RAD51, PAPOLG, RAD54L, XRCC1, REV3L, H2AC7, TP73, H4C13, EXO1

Column: supp_jcb.201305017_JCB_201305017_TableS4.xlsx-Sheet1-Table_S1_A_list_of_genes_used_for_siRNA_screen
Caption: Supplemental Material
Genes (230): RECQL5, CHAF1B, SSBP3, TOPBP1, H2AC4, H2AC17, POLQ, H3C4, H2AC16, ORC2, FEN1, H2AC6, WRN, RAD23A, LIN28A, ING5, CENPA, GSPT2, TENT4A, MPHOSPH10, H2AJ, TP73, H2AZ1, H4C3, NSD3, H3C12, PMS2, POLN, KAT8, H2AC21, MCM4, MCM6, ING4, RCC1, MACROH2A2, CCNL1, CDC6, POLE2, MCM2, RECQL, H1-3, DNA2, RCBTB1, H2AC11, XPA, RFC5, TOP1, SMC2, REXO4, ASF1A, PAPOLA, INCENP, NUFIP1, H4C5, H1-8, H3C7, H4C9, RAD54L, H2AC15, MLH1, SMC4, H2AC8, ERCC2, ORC3, SMC5, LIG3, CDC45, HELLS, ERCC1, SLF1, HIRA, POLH, BRCA2, RFC4, ORC1, H2AX, TOP1MT, MRE11, RAG1, KAT7, RAD54B, HELZ, CDK2AP2, EXO1, PARN, H2BW1, MSH3, ORC6, H2AC7, SSBP2, PMS1, FXR2, RPA1, ATRX, POLL, SSRP1, MCM7, TOP2B, ASF1B, H2AC14, PRIM2, XAB2, SMC1B, H4C16, XRCC3, MSH6, CENPB, TOP3A, MCM9, MMS19, MCM3, TP53, ING1, RECQL4, H4C6, POLK, RAD51C, LIG4, RAD51, BLM, CDK2AP1, PES1, KAT5, H3-3B, MACROH2A1, RAD51D, FOXN3, H4C15, H1-2, XRCC5, LIG1, H3C8, POLDIP3, POLA1, SMC1A, ERCC4, H4C1, RUVBL2, MPG, MCM8, H4C7, ORC4, MSH4, ERCC3, H3-4, XPC, INO80, H4C2, SSBP4, H1-1, RAD18, RAD51B, ATM, RAD50, POLG, BOP1, H4C8, H1-5, PPP1R8, RPA2, H3C10, NIFK, MSH2, CENPC, MSH5, POLI, RPA4, PAPOLG, H3-3A, SSBP1, RAD1, RFC3, CHTF18, TP63, POLA2, PARK7, RCBTB2, ING2, CYLD, GPN1, XRCC2, FMR1, MLH3, PAPOLB, ING3, RBPJ, H2AC12, H2AC20, MCPH1, GSPT1, RAD52, H3C11, ERCC6, RFC2, H3C3, EWSR1, RAD23B, H1-6, H3C2, SMC6, POLE, POLB, H2AC13, H3C1, MCM5, POLD4, BRIP1, H1-4, H4C4, FXR1, ERCC5, H1-10, H1-0, NSD2, POLD1, H2AC1, POLD2, TOP3B, RFC1, H3C6, POLM, RAG2, XRCC1, H4C13, REV3L, RUVBL1, TOP2A, DDB1, RBPJL, BTAF1
